Source: Rummagene, which extracts columns of genes from supplementary tables. Genes are given as human symbols even where the study used another organism, and not in the table's order.

Genes (38): ANXA2, APOE, BHLHE40, C4B, CCN1, CLU, CNTN1, COL11A1, COL11A2, COL1A1, COL2A1, COL6A1, COL9A2, COL9A3, DUSP1, EGR1, FN1, FOS, GFAP, H2AX, H3C3, HSPA1A, HSPA1B, KNSTRN, MATN1, MEST, MFAP4, MGP, MT-CO1, MT-ND1, MT-ND4, S100A1, SELENOT, SERPINA3, SERPINE2, SLC2A1, SOX10, VEGFA
Column: 13046_2025_3452_MOESM1_ESM.pdf-0-Genes

Genes (16): ADGRA3, ARL6IP1, CCNA2, CKB, CPXM2, DDX5, FABP7, GAPDH, H1-5, HNRNPK, MT-ND3, NNAT, OLIG1, PTPRZ1, TAGLN2, UBE2C
Column: 13046_2025_3452_MOESM1_ESM.pdf-1-DBI

Paper: PMC12231904
